Gene lists read by software from the paper's tables and supplementary files (Rummagene). Names were converted to human gene symbols, whatever the organism studied; row order is not kept.

Genes (8): RPS13, RPS15, RPS16, RPS17, RPS18, RPS19, RPS20, RPS21
Column: mmc1.pdf-0-S10

Paper: PMC13579948
